Paper: PMC9712660 (part 2 of 3)
Source: Rummagene, which extracts columns of genes from supplementary tables. Genes are given as human symbols even where the study used another organism, and not in the table's order.

Column: 41598_2022_24985_MOESM1_ESM.xlsx-A549_Top_5-Pirfenidone_DN; 41598_2022_24985_MOESM1_ESM.xlsx-vs_IPF-Pirfenidone_DN
Caption: atlas indicates that esomeprazole targets stromal cells while pirfenidone targets epithelial cells (Supplementary Table **S1**)  Supplementary Information
Genes (566): AAMDC, ABCD1, ABCF1, ACOT13, ACSL5, ACTN1, ACTR10, ACVR2A, ADA, ADARB1, ADCK2, ADGRG1, ADM, AGAP1, AGAP2, AHNAK2, ALOX5AP, AMOTL2, AMPD3, ANK3, ANKEF1, AP3B2, APBB2, APOBR, APTX, ARAP1, ARFGEF2, ARHGAP33, ARHGAP44, ARID5A, ARMC1, ARNT2, ARSF, ART3, ASB6, ASPH, ATF3, ATF7IP, ATP1A3, ATP2C2, ATP6V1E1, B3GNT3, BBC3, BCL11A, BID, BIK, BIN2, BMPR2, BORCS6, BSN, C1orf115, C2, C21orf91, C2CD3, CABP1, CACNA2D1, CACNG3, CALCOCO1, CAMK2A, CAMKV, CAMSAP1, CCDC134, CCL13, CCL4, CCN5, CD1A, CD22, CD83, CDC42BPA, CDK5R2, CDKN2B, CEACAM1, CEACAM6, CEBPB, CEBPD, CELF3, CELSR1, CELSR2, CELSR3, CERS2, CFB, CHGA, CHI3L1, CHMP4A, CHP2, CHST1, CLDN3, CLDND1, CLEC2B, CLIC4, CLSTN3, CNIH4, CNNM2, CNNM4, CNTN2, CNTNAP2, COL15A1, COL4A5, COL4A6, COPS5, COX7A1, CPA3, CPM, CREB1, CRISP3, CRYM, CSF1, CST6, CST7, CTAGE9, CTF1, CUL4A, CXCR6, CYB5A, CYB5R2, CYB5R4, CYP2J2, DAB2, DAD1, DIAPH2, DIPK1A, DMAC2, DMPK, DNAJC6, DNTTIP2, DOCK1, DOCK3, DOCK9, DOP1B, DPF1, DPT, DSP, DTX4, DYNC1I1, DYRK1B, EDA, EFHD1, EFNB2, EHMT1, EHMT2, ELAVL3, ELMO3, ENG, ENPP4, ENSA, EPB41L1, EPB41L4B, EPN2, EPS15L1, ESM1, ESR2, ESRP2, ETHE1, EXOC2, EXTL1, EXTL3, FABP3, FAM110B, FAM20B, FAM234B, FAM3C, FANCE, FANCG, FBXO28, FCGR2B, FDPS, FHOD3, FIG4, FKBP1A, FKBP4, FLAD1, FMOD, FOXRED2, FPR3, FUT8, FXYD3, FYN, GABRA2, GABRB3, GABRG2, GDAP2, GDI1, GGA3, GLI3, GLO1, GNG4, GON4L, GOT2, GPNMB, GPR153, GPR37, GRHL2, GRM3, GSE1, GSTM4, GTF3C4, GUCY1B1, GZMA, H2BC5, HAND2, HDAC7, HDHD3, HECA, HLA-DQA1, HOXC13, HPCA, HPGD, HPGDS, HRH1, HS3ST2, HSD17B4, HSPA9, HTRA1, IDS, IFIH1, IFT122, IGF2R, IGFBP2, IL1R1, IL1RAPL1, INKA2, INSM1, INTS8, IQSEC2, IRF6, ISLR, ISOC1, ITGB1, ITGB6, ITPKA, ITPKB, ITPKC, JAG1, JHY, KCNAB2, KCNB1, KCNJ2, KCNJ3, KCNJ4, KCNK3, KCNK5, KCNN3, KCNS3, KCTD17, KDR, KHDRBS2, KHDRBS3, KHSRP, KIAA0040, KIAA0319, KIAA0930, KIDINS220, KIF1A, KIF21B, KIF3C, KIF5A, KLF5, KLK1, KMO, KPNA6, KRT14, KRT17, KRT5, KRT6A, KRT6B, KTN1, LAMA5, LAMC2, LDAF1, LHPP, LIPE, LITAF, LRIG1, LRP3, LRRC8B, LUM, LYPD3, MAP2K7, MAP3K13, MAP3K5, MAP3K9, MAP4K2, MAP7, MAPK8IP2, MAPK9, MAPRE2, MAPRE3, MARK1, MAST3, MCOLN3, MED20, MEF2D, MEST, METTL25B, MFGE8, MFSD6, MLXIPL, MMP12, MREG, MSH3, MTERF3, MTMR1, MTO1, MTRR, MXRA5, MYCBP2, MYH11, MYO1B, MYO1D, MYO1E, MYOC, NCAPD2, NCDN, NCR3, NCSTN, NECTIN2, NEDD4L, NENF, NEO1, NFASC, NFATC3, NFYA, NINJ2, NLK, NMNAT2, NMT1, NPTX1, NR2E1, NSMCE4A, NTAN1, NUDCD3, NVL, NXPH4, OCRL, OLFML2A, ORC3, OSBPL10, OSR2, OTUB2, OVOL2, P2RY14, PAM, PAMR1, PAPSS1, PARP8, PARVA, PCSK2, PDE2A, PDE6D, PDGFRA, PDGFRB, PERP, PEX1, PEX7, PFN1, PGBD5, PHACTR1, PHIP, PHKB, PIAS3, PIN1, PIP5K1C, PLA2G4C, PLAA, PLAGL2, PLD1, PLEK, PLEKHA1, PLEKHA6, PLEKHG3, PLEKHG6, PLEKHM2, PLIN2, PLN, PLPP3, PMEPA1, POLD4, PPFIA3, PPFIBP1, PPL, PPP1R11, PPP1R13L, PPP1R15A, PPP2R5E, PRELP, PRKD2, PRRG4, PRUNE2, PSD, PSG2, PSTPIP2, PTPN22, PTPN7, PTPRN, PTPRO, PUM1, PXN, PYCARD, RAB15, RAB25, RAB38, RAB3GAP2, RAB5B, RABEP1, RABGAP1, RAI14, RANBP10, RAP1A, RAPGEF4, RAPGEF5, RASGRP3, RASL12, RBM8A, RCAN2, REPS2, RGCC, RHBDF1, RIGI, RMDN3, RNASE1, RND3, RNF125, RNF167, RNF5, ROBO4, RSF1, RUSC1, RUSF1, S100A14, S100A8, SAYSD1, SCMH1, SCN2B, SCYL2, SEC14L5, SEMA4F, SENP6, SERPINI1, SERTAD3, SFRP4, SGK1, SGMS1, SGSM2, SH2D2A, SH3BP1, SHANK2, SHROOM2, SIN3B, SIRT2, SIT1, SLC27A6, SLC2A1, SLC34A2, SLC49A3, SLC7A5, SLC8A2, SLCO4A1, SMAD7, SNED1, SNPH, SNX3, SOD2, SPARCL1, SPATA2, SPON2, SPRR1B, SPRY1, SPSB1, SRCAP, SRD5A1, SREBF2, SSBP3, ST14, STAP1, STARD5, STAU2, STK26, STS, STX1A, STYXL1, SUGP1, SULT4A1, SUMO1, SV2B, SVIL, SYN1, SYP, SYT13, TACSTD2, TAF5L, TBKBP1, TCEA2, TDP2, TEAD3, TERF1, TESK2, TFAP2C, TGM2, THY1, TIE1, TINF2, TLN2, TMEM183A, TMEM45A, TMEM53, TMEM62, TMEM70, TMPRSS4, TNFRSF14, TNFSF12, TNFSF9, TOP6BL, TP53I11, TPD52, TPM4, TPPP, TPSAB1, TPSB2, TPST2, TRAF5, TRAPPC10, TRAPPC6A, TRIB1, TRIB3, TRIM24, TRIM29, TRIM62, TRIP11, TSPAN15, TTC13, TTC9, TTLL7, TUBA4A, TUT7, UBAP2, UBE2G1, UBE2L3, UBE2Q1, UBE2W, UBE3C, UGT8, UNC13A, USP5, UVRAG, VAC14, VAT1, VWA5A, WASL, WDR77, XCL1, XRCC1, YBX3, YWHAH, YWHAZ, ZBED4, ZBTB22, ZBTB7B, ZC3H12A, ZC3H15, ZFYVE26, ZNF180, ZNF365, ZNF638, ZNF646, ZNF750, ZNF787

Column: 41598_2022_24985_MOESM1_ESM.xlsx-A549_Top_5-Pirfenidone_UP; 41598_2022_24985_MOESM1_ESM.xlsx-vs_IPF-Pirfenidone_UP
Caption: atlas indicates that esomeprazole targets stromal cells while pirfenidone targets epithelial cells (Supplementary Table **S1**)  Supplementary Information
Genes (584): AAMP, AASDHPPT, AATF, ABHD4, ACAA1, ACOT9, ACTR6, AEN, AFG3L2, AGBL5, AHNAK, AIMP2, AKAP12, AKIRIN1, ALDH1L1, ANAPC10, ANXA10, ANXA6, AP2M1, AP2S1, APH1A, APRT, ARGLU1, ARHGAP6, ARHGEF6, ARL6IP1, ATAD2B, ATF5, ATM, ATOX1, ATP5F1A, ATP5F1C, ATP5MC2, ATP6V0E2, ATXN7L3B, B9D1, BAG2, BBIP1, BBS10, BDH2, BLTP2, BLTP3B, BMPR1A, BST2, C11orf24, C2CD2, CACNA2D3, CAD, CAPNS1, CBX3, CCDC90B, CCL19, CCL21, CCNG1, CCR2, CCR7, CCT4, CCT6B, CD320, CD4, CDC123, CDC14B, CDC23, CDC25A, CDH2, CDK6, CDKN1B, CDV3, CEBPZ, CEP112, CEP152, CEP170, CEP43, CFH, CFP, CHCHD2, CHD1, CHMP2B, CHP1, CHRNB1, CIRBP, CLCN3, CLDN15, CLPB, CMTM6, COASY, COMMD4, COPS7A, COPS8, COPZ2, COX11, CPPED1, CPVL, CREB3L1, CREBZF, CREG1, CRISPLD2, CRLF3, CRY1, CSF1R, CST3, CSTPP1, CTSZ, CUL2, CX3CR1, CYCS, CYP2E1, CZIB, DAG1, DALRD3, DAPK1, DAZAP1, DBN1, DCLRE1C, DDB1, DDB2, DDHD2, DDOST, DDX50, DENND5B, DHTKD1, DHX57, DICER1, DIRAS3, DMTF1, DNAJC4, DOK1, DPM2, DTYMK, DYNC2LI1, DZIP1, ECHS1, EDEM1, EEF1B2, EFEMP2, EHHADH, EIF4A1, ELK3, ELOVL6, ELP5, EMC8, EML4, ENO3, ERAP2, ERLIN2, ERP29, ETNK1, EXOG, EXOSC9, F2R, F2RL1, FADS1, FAM168A, FAM169A, FAM174C, FAM216A, FANCI, FBL, FECH, FER, FGF2, FGFR4, FIBP, FKBP10, FKBP14, FOXJ3, FSD1, FTSJ1, FUCA1, FZD2, G6PC3, GAD1, GAR1, GATA4, GCC2, GDI2, GEMIN6, GHR, GLB1, GLI2, GLIPR1, GLT8D1, GLTP, GNAI1, GNAI2, GNL3, GNPTAB, GOLT1B, GPX7, GREB1, GSS, GSTP1, GSTT2, GTPBP4, GYG2, HADH, HADHA, HADHB, HDAC6, HDDC2, HELLS, HFE, HIGD2A, HIP1R, HMBS, HNRNPA1, HNRNPDL, HS3ST1, HS3ST3A1, HSF2, HSPA13, HSPA14, HUS1, IARS2, IBTK, ICAM3, IFIT5, IGFBP3, IGHMBP2, IL15, IL6ST, IL7R, IRF4, IRF5, ITK, KATNA1, KCNE4, KCNJ16, KCTD5, KCTD9, KDELR3, KIAA0232, KIFBP, KIN, KPNB1, KRIT1, LANCL2, LAP3, LIFR, LILRA3, LIMD1, LINS1, LMNB1, LMO2, LPIN2, LRP2BP, LRP4, LRRC49, LRRFIP2, LRRN3, LSM7, LTA4H, LUC7L3, LZTFL1, MAB21L1, MAGEF1, MAK16, MAL, MAN1B1, MAPK13, MAPK1IP1L, MARCKSL1, MAT2B, MBNL1, MBNL2, MCFD2, MCMBP, MDFIC, MED7, MEPCE, MFAP1, MFAP3, MFN1, MGAT1, MGAT2, MLF1, MLH3, MLLT11, MLX, MOCS2, MPHOSPH9, MRPL23, MRPL46, MRPS10, MRPS11, MRPS35, MSH6, MST1, MT2A, MTHFD2, MTMR2, MTPAP, MTR, MXD4, MYBPC1, MYD88, MYL6B, NACC2, NAP1L1, NAP1L3, NAV3, NBAS, NDUFB11, NDUFC1, NDUFS3, NEK4, NET1, NHLRC2, NHP2, NMT2, NOAZFP, NOC3L, NOLC1, NOP16, NPDC1, NR2C1, NTAQ1, NUBPL, NUCKS1, NUCLEOLIN, NUDT11, NUDT6, NUP214, NUP43, NUP54, NUP93, NXPE3, OAZ1, OPA3, OXSM, OXTR, P3H1, P3H3, P3H4, PAF1, PAQR3, PARP4, PBK, PCNX4, PCYOX1, PDCD11, PDE10A, PDE3B, PDGFA, PDSS1, PEBP1, PEX12, PFAS, PFKM, PGD, PHYH, PIGF, PIM2, PIPOX, PKMYT1, PLA2G5, PLAC8, PLCB3, PLEKHJ1, PLIN3, PLK1, PLOD2, PLSCR3, PNISR, PNMA1, POGLUT2, POLDIP2, POLG2, POLR2E, POLR2I, POLR3D, POLR3G, POLR3K, PPM1G, PPP3R1, PQBP1, PRDX3, PRDX6, PRKCA, PRKCSH, PRMT1, PRPF18, PRR7, PRRG1, PSAP, PSMC3IP, PSMD11, PSMD4, PSME4, PSMG1, PSPH, PTCD3, PTPN2, PUF60, QKI, R3HDM4, RAB29, RAB31, RAB4A, RAF1, RASSF4, RBM19, RBM22, RBM3, RCN1, RCN2, RECQL, REST, RETSAT, REV1, RFC3, RIC8B, RIOX2, RNASEH1, RNF11, RNF6, RNPS1, RP2, RPL13, RPL13A, RPL26L1, RPL27A, RPL32, RPL35A, RPL36AL, RPL41, RPLP1, RPP38, RPS14, RPS2, RPS27A, RPS3, RPS3A, RPS6KA3, RPS9, RPSA, RRP8, RSRP1, RTCB, RUFY3, S100A11, S100A12, SACS, SALL1, SAR1B, SATB1, SCAF11, SCML1, SDF2, SEC11A, SEC13, SEC23A, SEC24A, SEC61A1, SEC61G, SELENOT, SELL, SEMA6A, SEPHS1, SERP1, SETD2, SFRP1, SFXN1, SGPL1, SH3TC1, SHCBP1, SHLD2, SIDT2, SIL1, SLC16A4, SLC25A37, SLC27A5, SLC31A1, SLC35A2, SLC35E3, SLC37A4, SLC7A11, SLC7A6, SMARCA1, SMARCA4, SMARCD2, SNRNP25, SNRPD1, SNRPE, SNRPF, SNUPN, SNX11, SNX17, SNX19, SOD1, SPA17, SPARC, SPAST, SPATA6, SREK1IP1, SRM, SRP72, SRPK2, SRPRB, SRRD, SSR3, ST3GAL5, ST8SIA1, STAT5B, STRADA, STX2, SULT1A1, TAB2, TAF2, TARBP2, TASOR2, TBC1D5, TBC1D9B, TBCCD1, TBCD, TCEAL4, TCTN1, TEAD4, TESC, TF, TFDP1, TFPI, TGIF1, TGOLN2, THOC5, TIGAR, TIMM13, TIMM17B, TIMP4, TKFC, TMED1, TMED3, TMEM106B, TMEM243, TMEM267, TMEM33, TMF1, TNFRSF10B, TNKS2, TNPO1, TOPBP1, TP53I3, TRIM5, TRIM66, TRIP12, TRPC1, TSEN2, TSEN34, TSLIG3A, TSNAX, TTC31, TTLL3, TUBD1, TUBG1, TUBGCP2, UBA7, UBE2E1, UBE2I, UFM1, UNC119B, UNKL, UQCR10, USP1, USP11, USP13, UTP3, VCAN, VEZF1, VOPP1, VPS13C, WAC, WDFY3, WDR43, WIF1, YIPF5, ZBTB35, ZEB2, ZFP30, ZFPL1, ZIC1, ZMAT3, ZNF207, ZNF267, ZNF432

Column: 41598_2022_24985_MOESM1_ESM.xlsx-A549_Top_5-28_common_elements_in_Esomep_DN_and_Pirfenidone_DN
Caption: atlas indicates that esomeprazole targets stromal cells while pirfenidone targets epithelial cells (Supplementary Table **S1**)  Supplementary Information
Genes (28): ACVR2A, ARAP1, ARMC1, ASPH, CCL4, CREB1, DIPK1A, GLI3, GON4L, INKA2, ISLR, ISOC1, KCNAB2, LUM, NCAPD2, NLK, PLEKHG3, PPP2R5E, RAB15, RND3, RSF1, SRD5A1, STYXL1, SUGP1, TP53I11, UBE2W, WASL, ZFYVE26

Column: 41598_2022_24985_MOESM1_ESM.xlsx-A549_Top_5-35_common_elements_in_Esomep_UP_and_Pirfenidone_UP
Caption: atlas indicates that esomeprazole targets stromal cells while pirfenidone targets epithelial cells (Supplementary Table **S1**)  Supplementary Information
Genes (35): AKAP12, AKIRIN1, ATF5, BLTP2, CCT4, CCT6B, CD320, CHMP2B, CRLF3, CSTPP1, DDHD2, DDOST, DIRAS3, ERP29, F2RL1, GATA4, GLB1, GLTP, LRP4, LSM7, MAN1B1, MBNL2, MT2A, NDUFS3, NOC3L, OXSM, OXTR, PARP4, PLEKHJ1, SFXN1, ST3GAL5, TBC1D5, TCTN1, TIGAR, VEZF1

Column: 41598_2022_24985_MOESM1_ESM.xlsx-A549_Top_5-38_common_elements_in_Esomep_UP_and_Pirfenidone_DN
Caption: atlas indicates that esomeprazole targets stromal cells while pirfenidone targets epithelial cells (Supplementary Table **S1**)  Supplementary Information
Genes (38): ACTR10, AMPD3, BIK, CCDC134, CELSR3, CERS2, CHGA, CHP2, CNIH4, CTAGE9, DYRK1B, EHMT1, ELAVL3, ENSA, EXTL3, FAM3C, KIDINS220, KIF1A, KRT14, KRT5, KRT6B, LAMA5, LAMC2, LHPP, LIPE, MEF2D, MTERF3, MYO1E, PLA2G4C, PLAGL2, PLEKHM2, PMEPA1, PXN, RABGAP1, TMEM183A, TPM4, UBE2G1, UGT8

Column: 41598_2022_24985_MOESM1_ESM.xlsx-A549_Top_5-45_common_elements_in_Esomep_DN_and_Pirfenidone_UP
Caption: atlas indicates that esomeprazole targets stromal cells while pirfenidone targets epithelial cells (Supplementary Table **S1**)  Supplementary Information
Genes (45): AAMP, AP2S1, ATM, ATOX1, BLTP3B, BMPR1A, CEP43, COPS8, COPZ2, CRISPLD2, DDB1, DHX57, DTYMK, FIBP, IL7R, IRF5, ITK, KRIT1, LAP3, MDFIC, MED7, MFN1, NDUFB11, NR2C1, NUDT11, P3H3, PLOD2, POLR3K, PRDX6, PSMG1, SELL, SFRP1, SLC31A1, SNRNP25, SNX19, SRPK2, SULT1A1, TBCD, TUBD1, UBE2I, UTP3, VCAN, WDFY3, ZEB2, ZIC1

Column: 41598_2022_24985_MOESM1_ESM.xlsx-vs_IPF-Esomeprazole_DN
Caption: atlas indicates that esomeprazole targets stromal cells while pirfenidone targets epithelial cells (Supplementary Table **S1**)  Supplementary Information
Genes (578): AAMP, ABCA7, ABCB6, ABCF3, ACADSB, ACO1, ACO2, ACOX3, ACSL1, ACVR1, ACVR2A, ADCY9, ADGRA3, ADGRL2, AEBP1, AGER, AIF1, AKR7A3, AKT1, ALDH2, ALDH6A1, ALKBH1, AMPH, ANKRD17, AP1AR, AP2S1, APOL2, APOL6, APOLD1, APPBP2, APPL1, ARAF, ARAP1, ARB2A, ARHGAP10, ARHGAP4, ARHGEF10L, ARID3A, ARL5A, ARMC1, ARPP21, ARRB1, ASCC2, ASPH, ASS1, ATM, ATOX1, ATP10A, ATP5PF, ATP6V0A1, ATXN7, AUTS2, B4GALT6, BACH1, BAG6, BAZ2B, BCS1L, BHLHE40, BHMT2, BICRAL, BLTP3B, BMP5, BMPR1A, BTK, C2CD2L, CACNB2, CACNB3, CADPS2, CAP2, CAPN15, CBLN1, CCDC15, CCL20, CCL4, CCL5, CCN4, CCNA2, CCNI, CCNT2, CCS, CCSER2, CD3E, CD68, CD7, CD99, CDK13, CEP131, CEP43, CERS6, CHAF1A, CHAF1B, CHD8, CHMP6, CLASP1, CLCC1, CLCN7, CLOCK, CNOT8, COL16A1, COL4A1, COL4A3, COL5A2, COPS3, COPS8, COPZ2, CPSF7, CREB1, CRISPLD2, CRTC3, CRYZL1, CSNK2B, CTIF, CTNNBIP1, CUL5, CUL7, CXCL10, CXXC1, CYBB, CYP46A1, DAAM2, DACT1, DBI, DCAF8, DCN, DCP2, DCPS, DCUN1D2, DDAH1, DDB1, DDX18, DECR2, DESI1, DHDDS, DHRS1, DHX29, DHX57, DIDO1, DIPK1A, DMXL2, DNAJB14, DNMT3B, DOCK2, DPAGT1, DRG1, DROSHA, DSC2, DSCC1, DTYMK, DVL1, DVL3, DYNC2H1, E4F1, EDEM3, EDNRA, EDNRB, EIF3L, EIF4EBP2, EIF4ENIF1, ENGASE, EPHB6, ERBB2, ERO1A, ETAA1, ETNPPL, EXOC3, EXOC7, EXPH5, FAM13A, FAM168B, FAM50A, FANCL, FARP1, FAXDC2, FES, FIBP, FLOT1, FLVCR2, FMR1, FN3KRP, FOCAD, FOS, FRMD4A, FTSJ3, FYB1, GABBR1, GAMT, GAS1, GAS7, GDPD3, GFER, GFPT2, GGCT, GLA, GLI3, GLMN, GLRB, GM2A, GNA14, GNAL, GON4L, GOSR1, GPS1, GPX4, GRINA, GTF3C1, GZMH, H2AZ1, H6PD, HAGH, HAT1, HAUS3, HBS1L, HDAC3, HDLBP, HEMK1, HIBCH, HLX, HMGXB4, HOXB2, HTN3, HUWE1, ICE1, IDH1, IFFO1, IFNAR2, IKZF2, IL2RB, IL7R, IMPA2, INKA2, INSR, INTS1, IRAK3, IRF5, IRS1, ISG20L2, ISLR, ISOC1, ITGA5, ITGAL, ITGAV, ITGAX, ITK, KATNBL1, KCNAB2, KCND3, KCNJ8, KDELR2, KIAA0513, KIF22, KMT2A, KMT2B, KRIT1, KYNU, L2HGDH, LAMP3, LAP3, LCP2, LDB2, LDHB, LDOC1, LGR4, LILRB1, LILRB3, LILRB4, LIMS2, LIN37, LPCAT1, LPIN1, LSS, LUC7L, LUM, MAML1, MAN2C1, MBOAT7, MCM3AP, MCM4, MCM6, MDFIC, MEA1, MED7, MEIS2, METTL22, MFN1, MGRN1, MIF, MLLT10, MN1, MOXD1, MPG, MPP1, MRNIP, MRPL28, MRPS34, MSRB1, MSRB2, MTERF4, MTFR1, MTM1, MYH10, MYO1F, MZT2A, N4BP1, NAA10, NADK, NAGA, NBPF10, NCAPD2, NCKAP1, NCOA1, NCOA3, NDNF, NDUFA10, NDUFB11, NELFE, NF1, NID2, NLK, NME3, NME4, NOC2L, NOL9, NOTCH1, NOTCH2, NOTCH3, NOVA1, NPC1, NPRL3, NQO2, NR2C1, NR2F1, NREP, NRGN, NSFL1C, NSMAF, NT5DC2, NUDT11, NUPR1, OARD1, OLFML3, OPA1, OTUD3, P3H2, P3H3, PAAF1, PALB2, PALLD, PAPSS2, PAX6, PAXBP1, PAXIP1, PCID2, PCOLCE, PCP4, PDCD6, PDE1C, PDZRN3, PEX6, PFN2, PGAP1, PGS1, PHKA1, PIEZO2, PIK3C3, PIK3R3, PITPNB, PKD1, PKD2, PLEKHG3, PLEKHO2, PLOD2, PMM1, PNPLA3, PNRC1, POLD2, POLD3, POLE, POLH, POLI, POLR1C, POLR1D, POLR3B, POLR3K, POMP, POP7, PPFIBP2, PPP1R7, PPP2R5E, PPP4R3A, PRDX6, PRKAG2, PRKCB, PRLR, PRMT2, PROCR, PRPF6, PRPSAP1, PRSS8, PSMB4, PSMC5, PSMD14, PSMG1, PSRC1, PTGDR, PTGIR, PTH1R, PUS3, QPCT, R3HDM1, RAB11FIP3, RAB15, RAB26, RAB27B, RADX, RALB, RALBP1, RALGAPA1, RASL11B, RB1CC1, RBBP6, RBFA, RBM10, RBM15B, RETREG2, RGS12, RGS7, RHOBTB3, RHOQ, RHOT2, RIF1, RIPOR2, RND3, RPL22, RPL3, RPL7, RPRM, RPS4Y1, RPS6KC1, RSAD1, RSF1, S100PBP, SAMM50, SAP130, SC5D, SEC22A, SELL, SEMA3C, SEPTIN10, SEPTIN11, SETD4, SFRP1, SIK3, SIPA1, SKIC3, SLAMF7, SLC11A2, SLC16A6, SLC24A3, SLC25A1, SLC25A17, SLC25A28, SLC25A6, SLC2A4RG, SLC31A1, SLC38A10, SLC39A6, SLC4A2, SLC6A15, SMAD5, SMUG1, SNRNP25, SNX19, SNX2, SNX27, SOS1, SOWAHC, SOX4, SP2, SPRING1, SPSB3, SQSTM1, SRBD1, SRD5A1, SRPK2, SS18L1, SSH3, SSRP1, STAG2, STAM2, STARD8, STUB1, STX6, STXBP1, STYXL1, SUGP1, SULT1A1, SULT1A2, SUOX, TBC1D10B, TBC1D16, TBCD, TBX3, TEDC2, TEFM, TELO2, TENT4A, THAP7, TIA1, TLR2, TM7SF2, TMEM109, TMEM120B, TMEM158, TMEM97, TNS1, TOGARAM1, TOPORS, TP53I11, TPM2, TRIO, TRPM2, TRPV2, TSC2, TSR3, TTC3, TTF2, TUBB6, TUBD1, TXNRD3, UBA5, UBE2I, UBE2V2, UBE2W, UBE3B, UBR2, UBXN2B, UBXN4, UCHL5, UPK1A, URGCP, USO1, USP15, USP46, USP9X, UTP3, UXS1, VAMP5, VANGL1, VCAN, VEGFB, VTI1B, WASL, WBP1L, WBP2, WDFY3, WDR33, WDR46, WDR6, WFS1, WIPI1, XRCC6, YES1, ZBED1, ZC3H13, ZCCHC2, ZDHHC17, ZEB2, ZFYVE26, ZIC1, ZMYM1, ZNF12, ZNF133, ZNF174, ZNF175, ZNF200, ZNF217, ZNF24, ZNF7

Column: 41598_2022_24985_MOESM1_ESM.xlsx-vs_IPF-IPF_UP
Caption: atlas indicates that esomeprazole targets stromal cells while pirfenidone targets epithelial cells (Supplementary Table **S1**)  Supplementary Information
Genes (1438): AARSD1, ABCA12, ABCA13, ABCA4, ABCC3, ABHD12B, ABL2, ACAN, ACAP1, ACHE, ACSL6, ACTBL2, ACTC1, ACTG2, ACTN1, ACTN3, ADAD1, ADAM12, ADAM19, ADAM23, ADAM8, ADAMTS14, ADAMTS16, ADAMTS4, ADAMTSL1, ADCYAP1, ADGRA2, ADGRB2, ADGRF1, ADGRF4, ADGRG5, ADORA2B, ADRA2A, ADSS2, AEBP1, AEN, AGR2, AGR3, AIM2, AK4, AKR1D1, ALDH18A1, ALDH1A3, ALDH1B1, ALDH3A1, ALKAL1, ALPK2, ALX1, AMPD1, AMPD3, ANGPTL2, ANGPTL6, ANK1, ANK2, ANKH, ANKRD22, ANKRD36B, ANKS4B, ANO1, ANO4, ANTXR1, ANXA10, APLN, APLNR, APOBEC3C, APOBEC3F, APOBEC3H, APOE, AQP3, AQP5, ARHGAP20, ARHGAP22, ARHGAP39, ARHGEF25, ARID5B, ARL14, ARL15, ARL4C, ARL5B, ARMH4, ARPP21, ASB2, ASB4, ASB5, ASIC1, ASPHD1, ASPHD2, ASPN, ASPNAT, ATAD3B, ATF3, ATP10B, ATP1B1, ATP1B2, ATP6V0D2, ATP8B4, ATRNL1, B3GNT3, BAAT, BACE2, BAG2, BASP1, BATF, BATF3, BBS5, BCAS1, BCHE, BCL11A, BCL11B, BCL2, BCL2A1, BCL2L14, BCL3, BDKRB1, BDKRB2, BEND6, BFSP2, BHLHE22, BHLHE40, BHLHE41, BICD1, BID, BIK, BIRC3, BLK, BLNK, BMAL2, BMP2K, BMP4, BMP7, BMP8A, BNC1, BNC2, BOC, BPIFB1, BRINP3, BTLA, BYSL, C12orf42, C1QTNF2, C1QTNF3, C1QTNF6, C1orf54, C3, C4B, C8orf34, CABYR, CACNA1G, CADPS, CALB2, CALML4, CAPN13, CAPN6, CARD11, CARD14, CASP3, CATSPERB, CBLN4, CBY2, CCDC136, CCDC138, CCDC146, CCDC3, CCDC71L, CCDC80, CCDC83, CCL1, CCL11, CCL13, CCL19, CCL2, CCL20, CCL21, CCL3, CCL5, CCL7, CCL8, CCN1, CCND2, CCR3, CCR5, CCR6, CCR7, CCSER1, CD163L1, CD19, CD1A, CD1B, CD1C, CD1E, CD2, CD200, CD200R1, CD209, CD24, CD248, CD27, CD28, CD38, CD3D, CD3G, CD48, CD5, CD6, CD69, CD70, CD72, CD79A, CD79B, CD83, CD8A, CD8B, CD96, CDC42, CDCA7, CDCP1, CDH11, CDH2, CDH3, CDHR5, CDKN1A, CDKN2A, CEMIP, CEP152, CEP43, CERK, CFAP52, CFAP69, CFB, CFH, CFHR3, CFI, CGREF1, CH25H, CHEK1, CHEK2, CHI3L1, CHIT1, CHN1, CHN2, CHRD, CHRDL2, CHST6, CHST8, CHSY1, CHSY3, CIB2, CIMAP1B, CKAP2, CKM, CLC, CLCA2, CLCF1, CLDN1, CLDN14, CLDN2, CLEC11A, CLEC4C, CLEC4G, CLGN, CLIC6, CLIP3, CLMB, CLMP, CLSTN3, CLU, CNGA1, CNIH3, CNKSR3, CNN1, CNTN3, CNTNAP2, COCH, COL10A1, COL12A1, COL14A1, COL15A1, COL16A1, COL17A1, COL18A1, COL1A1, COL1A2, COL22A1, COL24A1, COL25A1, COL3A1, COL5A1, COL5A2, COL6A3, COL7A1, COL8A2, COLEC11, COMP, COX6B2, COXFA4L3, CP, CPA6, CPE, CPNE4, CPNE5, CPNE7, CPXM1, CPXM2, CPZ, CR2, CRABP2, CRACD, CREB3L2, CREM, CRIP1, CRISPLD1, CROT, CRYM, CST1, CTHRC1, CTLA4, CTNNA2, CTSE, CTSG, CTSK, CTSL, CTSV, CUX2, CXCL1, CXCL10, CXCL12, CXCL13, CXCL14, CXCL3, CXCL6, CXCL8, CXCL9, CXCR3, CXCR5, CXXC5, CYGB, CYP1B1, CYP24A1, CYP4F22, CYSLTR1, CYTIP, CYTL1, DACH2, DACT1, DACT3, DAPL1, DAPP1, DBN1, DCANP1, DCLK1, DCX, DDIT4L, DEF6, DENND5B, DEPDC7, DERL3, DES, DGKA, DGKE, DGKI, DHRS9, DIO2, DIPK1A, DIRAS2, DIRAS3, DKK1, DLG2, DMP1, DNAJB5, DNAJC12, DNAJC22, DNER, DNM1, DOCK10, DOCK3, DOK5, DPEP1, DPF3, DPYS, DPYSL3, DQX1, DRC9, DRD5, DSC3, DSG3, DSP, DST, DTWD2, DTX1, DUSP10, DUSP14, DUSP2, DUSP4, DUSP5, DYRK2, DYRK3, DZIP1, DZIP3, E2F3, E2F7, E2F8, EAF1, ECEL1, EDN2, EEIG1, EFCAB11, EFHC2, EFNA4, EFNA5, EFNB3, EGFL6, EGFLAM, EGR1, EGR2, EGR3, EGR4, EID3, EIF5A2, ELF3, ELMOD1, EMB, ENC1, ENPP3, ENPP5, ENTHD1, ENTPD7, EPHA10, EPHA3, EPHA8, EPHB1, EPHB2, EPHB3, EPSTI1, EPX, EREG, ERF, ERICH5, ERO1B, ESPN, ESR2, ETV6, ETV7, F12, F2RL2, F5, FAAH2, FAM110C, FAM124A, FAM131B, FAM133A, FAM169A, FAM171B, FAM20A, FAM229B, FAM43B, FAM81B, FAM9C, FANK1, FAP, FASLG, FAT1, FBLIM1, FBLN2, FBXO16, FBXO32, FCMR, FCRL2, FCRL5, FCRLA, FCRLB, FDCSP, FERMT1, FGF1, FGF13, FGF14, FGF18, FHL2, FHOD3, FIGNL1, FILIP1L, FJX1, FKBP11, FLNC, FMO1, FNDC1, FNDC4, FNDC5, FOSB, FOSL1, FOSL2, FOXC1, FREM1, FRK, FRMD5, FRMD6, FRZB, FSIP1, FUT2, FUT8, FYB1, GABBR2, GABPB1, GABRA2, GAD1, GADD45A, GALNT14, GALNT16, GALNT6, GATM, GBP5, GCKR, GCNT3, GDA, GDF15, GDF3, GDF6, GEM, GEN1, GFI1, GGT6, GJB2, GJB3, GJB5, GLB1L3, GLI1, GLI2, GLIPR1, GLIS1, GLT8D2, GM2A, GNB5, GNG2, GNL3, GOLGA3, GOLM1, GPAM, GPR137B, GPR171, GPR174, GPR18, GPR183, GPR68, GPR87, GPRASP1, GPSM3, GPT2, GPX7, GPX8, GRAP2, GREM1, GREM2, GRIN2A, GSDME, GSTA1, GSTA2, GSTA3, GSTA5, GZMK, H4C11, H4C12, HAGHL, HAMP, HAPLN3, HAS1, HAS2, HBA2, HBD, HCST, HDAC9, HDC, HELB, HEPACAM, HERC4, HES2, HES4, HGF, HHAT, HHIPL2, HHLA2, HIF1A, HILPDA, HIVEP1, HIVEP2, HLA-DPB1, HMGA2, HMGB3, HOMER3, HOXB8, HOXC9, HOXD8, HPSE2, HRH1, HRK, HS3ST1, HS3ST3A1, HS6ST1, HS6ST2, HS6ST3, HSH2D, HSP90B1, HSPA13, HSPA4L, HSPB3, HTR1F, HTR2A, HTR2B, HTRA4, ICOS, IER3, IER5L, IFI16, IFITM1, IFNE, IGDCC4, IGF1, IGFBP2, IGFBP4, IGFBP7, IGFBPL1, IGFL2, IGK, IGLL1, IGLL5, IGSF9, IKZF2, IL11, IL12RB2, IL13, IL13RA2, IL17B, IL17RD, IL1B, IL1RAPL1, IL1RN, IL20, IL20RB, IL21R, IL23A, IL24, IL2RB, IL33, IL4, IL4I1, IL5RA, IL6, IL7, INAVA, INHBB, IRAG1, IRF4, ITGA11, ITGA2, ITGA4, ITGA7, ITGB1BP2, ITGB3, ITGB4, ITGB8, ITGBL1, ITK, ITM2C, ITPKA, ITPRIPL1, IVL, JAK3, JCHAIN, JSRP1, JUNB, KAZALD1, KBTBD8, KCNA2, KCNC1, KCND2, KCNE4, KCNE5, KCNF1, KCNH8, KCNJ14, KCNJ5, KCNK2, KCNMA1, KCNMB2, KCNN3, KCNN4, KCTD8, KIAA0930, KIAA1143, KIF19, KIF26B, KIF2A, KIF7, KIRREL1, KIRREL2, KIT, KLHDC7B, KLHDC8A, KLHL13, KLHL25, KLHL34, KLHL4, KLHL41, KLK7, KLK8, KREMEN2, KRT12, KRT13, KRT14, KRT15, KRT16, KRT17, KRT23, KRT37, KRT40, KRT5, KRT6B, KRT6C, KRT81, KYNU, LAG3, LAMP5, LAX1, LCK, LCN2, LDLRAD4, LEMD1, LGALS12, LGALS2, LGALS7, LGALS7B, LGI2, LHX2, LIF, LIMD2, LINGO1, LIPC, LIPG, LITAF, LMAN1, LMF1, LMNB1, LOXL1, LOXL2, LOXL4, LPCAT2, LRGUK, LRIG3, LRP12, LRRC15, LRRC17, LRRC4C, LRRC55, LRRN1, LRRN2, LRRTM3, LSP1, LTB, LTBP1, LTBP2, LUM, LURAP1, LUZP2, LXN, LY6D, LY75, LY9, LY96, LYPD1, LYPD3, LZTS1, MACC1, MACROH2A2, MADCAM1, MAGED4B, MAP3K7CL, MARCHF3, MARCHF4, MB, MC1R, MCHR1, MCMDC2, MCTP1, MDFI, MDK, MEDAG, MEI1, MEOX1, MESP1, METRNL, METTL1, MEX3A, MEX3B, MEX3C, MFAP2, MFAP4, MFSD6L, MIA, MICALL2, MKX, MLF1, MLIP, MLLT11, MMP1, MMP10, MMP11, MMP12, MMP13, MMP16, MMP3, MMP7, MND1, MOXD1, MRGPRF, MS4A1, MSC, MSMB, MSX2, MTCL1, MTHFD1L, MTTP, MUC20, MUC4, MUCL1, MX2, MXRA5, MYBL1, MYBPC2, MYBPH, MYC, MYCN, MYH2, MYO1E, MYO3B, MYOM1, MYPN, MZB1, N4BP2L1, NABP1, NAMPT, NAP1L3, NBEA, NBPF1, NCOA7, NCS1, NECTIN1, NECTIN4, NEFL, NEK11, NEK6, NELL1, NELL2, NETO1, NFATC1, NFATC2, NFE2L3, NFKBIE, NGEF, NGFR, NHERF1, NHS, NIBAN3, NINJ1, NKAIN2, NKX6-1, NKX6-2, NLGN3, NLGN4Y, NLRP7, NMNAT2, NNMT, NOCT, NOLC1, NOPCHAP1, NRAP, NREP, NRXN2, NSG1, NT5E, NTF3, NTN1, NTN3, NTRK1, NTS, NXPE4, OAF, OCIAD2, OGDHL, OGN, OLFML2B, OSBPL10, OSM, OSR2, OVOL1, OXCT2, OXTR, P2RY6, P2RY8, P3H3, P4HA3, PACSIN1, PAK3, PAM, PAMR1, PAPPA, PARD6G, PAX9, PCDH7, PCDHB12, PCDHB14, PCDHB7, PCP4, PCSK1, PCSK1N, PDCD1, PDCD4, PDE10A, PDE11A, PDE1A, PDE4B, PDE5A, PDE7B, PDGFD, PDGFRL, PDIA4, PDK1, PDLIM3, PDLIM4, PFKP, PGBD5, PGLYRP4, PGM2L1, PHF21B, PHKG1, PHLDA1, PHLDA2, PHTF2, PHYHIP, PIEZO2, PIK3CG, PIM1, PIM2, PIP, PITPNM1, PKIB, PLA2G2A, PLA2G7, PLAU, PLAUR, PLCH2, PLD4, PLEK, PLEK2, PLEKHA4, PLEKHG1, PLEKHN1, PLK2, PLK4, PLOD2, PLPP2, PLPP5, PLPPR4, PLXDC1, PLXNA4, PMAIP1, PMCH, PMEPA1, PNMA3, PNOC, PODNL1, PODXL2, POF1B, POSTN, POU2AF1, PPFIA2, PPIL4, PPM1E, PPM1H, PPM1J, PPP1R14C, PPP2R2B, PPP2R2C, PRDM1, PRDM9, PRG2, PRKACB, PROM1, PROM2, PROX1, PRR15, PRR7, PRRT2, PRRX1, PRRX2, PRSS2, PRSS22, PRTFDC1, PRUNE2, PSCA, PSD3, PTCD2, PTGER1, PTGER4, PTGES, PTGS2, PTH2R, PTHLH, PTP4A3, PTPN22, PTPN7, PTPRCAP, PTPRH, PTPRN2, PTPRZ1, PVRIG, PXDNL, QSER1, RAB23, RAB27B, RAB30, RAB33A, RAB37, RAB3B, RAB3C, RAB3IL1, RAB6B, RAB7B, RAC2, RALGPS2, RAMP1, RAP1GAP2, RAP2B, RARRES1, RASGRP1, RASL11B, RBFOX1, RBM38, RBP5, RCAN1, RCAN2, REEP2, RELB, RET, RFK, RFLNA, RGMA, RGPD2, RGS1, RGS10, RGS13, RGS17, RGS2, RGS20, RGS22, RGS4, RGS5, RHBDL2, RHOD, RHOH, RHOV, RHOXF1, RHPN1, RIMS2, RIPK2, RMI2, RND3, RNF122, RNF150, RNF19B, ROBO1, ROBO2, ROR2, RPL31, RPRM, RPRML, RRAD, RSPH9, RUNX1, RUNX3, S100A2, S100B, SAA4, SACK1A, SACK1B, SACK1D, SACK1F, SACS, SALL4, SAMD11, SAMD4A, SAMSN1, SBNO2, SCAMP5, SCARA3, SCG2, SCG5, SCGB3A2, SCN3A, SCRG1, SCUBE2, SDC1, SDK2, SDS, SDSL, SEC11C, SEC24A, SEC24D, SEL1L3, SELE, SELENOM, SEMA3A, SEMA3C, SEMA7A, SEPTIN1, SEPTIN6, SERINC2, SERPINB13, SERPINB2, SERPINB3, SERPINB4, SERPINB5, SERPIND1, SERPINF1, SERPINI1, SERTAD4, SETD9, SEZ6L, SFN, SFRP1, SFRP2, SFRP4, SH2D1A, SH2D2A, SH3BGR, SH3PXD2A, SHISA6, SHOX2, SIDT1, SIGLEC15, SIT1, SIX1, SIX4, SKAP1, SKIL, SLA2, SLAMF1, SLAMF7, SLC16A14, SLC16A2, SLC16A7, SLC22A4, SLC26A4, SLC27A2, SLC28A3, SLC29A3, SLC2A1, SLC2A5, SLC30A1, SLC35F3, SLC38A4, SLC39A6, SLC41A2, SLC45A3, SLC47A2, SLC4A11, SLC4A3, SLC4A7, SLC52A1, SLC5A8, SLC60A1, SLC6A1, SLC7A1, SLC7A5, SLCO1B3, SLFN13, SLITRK5, SLN, SMAD3, SMARCC1, SMIM43, SMO, SMOC1, SMOC2, SMPD3, SMPDL3B, SMPX, SMR3A, SNAP25, SNAPC1, SNCAIP, SOAT2, SOCS1, SOCS3, SORCS2, SORD, SOWAHA, SOX11, SOX4, SOX8, SP140, SPACA3, SPAG4, SPATA18, SPATA31A1, SPDEF, SPEG, SPHK1, SPIB, SPINK1, SPINK13, SPINK5, SPINK6, SPNS3, SPOCD1, SPP1, SPRR1A, SPRR1B, SPRR2D, SPRY1, SPSB1, SRD5A2, SRSF12, SSPN, SSR4, SSTR2, SSUH2, ST6GALNAC1, ST8SIA1, ST8SIA4, STAB2, STAG3, STAMBPL1, STAP1, STAR, STARD5, STAT4, STEAP1, STEAP2, STEAP3, STEAP4, STK17A, STK38L, STMN2, STMN3, STRA6, STRC, STX1A, STYK1, SULF1, SULF2, SUSD3, SUSD4, SV2B, SVOPL, SYNDIG1, SYNGR1, SYNJ2, SYT12, SYT6, SYTL1, SYTL2, TAC1, TAFA5, TAGAP, TBC1D10C, TBX1, TCF3, TCF7, TCL1A, TDO2, TDP1, TENM4, TENT5C, TESC, TEX11, TFF3, TFPI2, TGFB2, TGFB3, TGFBI, THBS1, THBS2, THBS4, THPO, THY1, TIFA, TIGIT, TIMD4, TIMP1, TIMP2, TLL2, TLR10, TM4SF19, TMC5, TMEM117, TMEM121, TMEM130, TMEM132A, TMEM154, TMEM156, TMEM158, TMEM176A, TMEM176B, TMEM182, TMEM200A, TMEM217, TMEM229A, TMEM35A, TMEM45A, TMEM59L, TMEM70, TMEM71, TMEM98, TMPRSS4, TMSB15B, TNC, TNFAIP3, TNFAIP6, TNFRSF11B, TNFRSF12A, TNFRSF13B, TNFRSF17, TNFRSF18, TNFRSF21, TNFRSF25, TNFRSF4, TNFRSF6B, TNFRSF9, TNFSF11, TNFSF13B, TNFSF14, TNIP3, TNN, TNNI2, TNS4, TP53INP1, TP63, TPBG, TPM4, TPPP3, TRAF1, TRAF3, TRAF3IP3, TRAF5, TRAT1, TRIB1, TRIM2, TRIM29, TRIM36, TRIM47, TRO, TRPS1, TRPV4, TSHZ2, TSHZ3, TSKU, TSLP, TSPAN1, TSPAN11, TSPAN2, TSPAN5, TSPAN6, TSPEAR, TTC23, TTC39C, TTLL3, TTR, TTYH1, TUBB2A, TUBB2B, TUBB3, TWIST1, TXLNB, UAP1, UBASH3A, UBD, UBQLN1, UBXN10, UCHL1, UCK2, UCP2, UGCG, UGT1A6, UHRF1, UNC5CL, USP9Y, UTP25, VASN, VAT1L, VCAM1, VCAN, VLDLR, VMO1, VMP1, VPREB3, VSIG1, VSNL1, VSTM2L, VTCN1, VWA1, VWCE, WDR35, WDR43, WDR64, WEE1, WFIKKN2, WNT10A, WNT4, WSCD2, WT1, XBP1, XCL1, XCL2, XG, XKR4, XPR1, ZAP70, ZBP1, ZBTB32, ZC3H12A, ZCCHC18, ZFHX2, ZFP36, ZFP42, ZFP69B, ZG16B, ZMAT3, ZNF141, ZNF174, ZNF215, ZNF267, ZNF385D, ZNF436, ZNF469, ZNF521, ZNF676, ZNF683, ZNF790, ZNF80, ZP3
